Paper: PMC11952592
Source: Rummagene, which extracts columns of genes from supplementary tables. Genes are given as human symbols even where the study used another organism, and not in the table's order.

Column: media-2.xlsx-S2_Full_Cohort_SumStats-Unnamed_4
Genes (24): ACO2 UBASH3B TRPM1 WWOX TNR PTAFR HDAC4 NPR2 MTA1 SERGEF PHACTR4 FAM78B WWP2 GPX2 GRM1 COL13A1 IGSF22 MYO16 PTPRN2 RERE DGKG SMAD6 FLI1 ENG

Column: media-2.xlsx-S3_Pure_Meta_SumStats-Unnamed_4
Genes (37): DNAH9 TRRAP TBXA2R HECTD4 MYO16 CFAP251 ENG NPR2 TMEM177 TNR EMP1 IGSF22 PTPRN2 SUFU TRPM1 PTAFR DAAM1 SMAD6 ACO2 CDK13 CACNB4 SIL1 TTC17 SYNPO2L GRM1 LCP1 AKAP6 CHD4 ITPRID1 MYT1L MTA1 EHMT1 CTTNBP2 CEP112 BRF1 HDAC4 SUGCT

Column: media-2.xlsx-S10_Predictor_Weights-Unnamed_3
Genes (29): ACO2 TBXA2R HDAC4 CFAP251 PTAFR SUFU PTPRN2 BRF1 AKAP6 GRM1 TRPM1 MYO16 EHMT1 SIL1 MYT1L CACNB4 HECTD4 TNR MTA1 LCP1 CHD4 CDK13 DNAH9 SUGCT ENG EMP1 ITPRID1 TTC17 TRRAP

Column: media-2.xlsx-S15_Browns_Summary-Unnamed_5
Genes (96): SH3GL2 INPP5D DPM3 GPNMB STK39 ECHDC3 ADAMTS1 KPNA3 NYAP1 FBXL19 ELOVL7 ITGA8 BIN1 SNCA SPI1 PIGL NOD2 LCORL GPR65 RIMS1 USP8 FERMT2 CTSB PGS1 PICALM DDRGK1 CRHR1 MS4A2 PTK2B CHD9 H2BC13 RIT2 NUCKS1 ITPKB TMEM175 ADD1 FCGR2A IQCK ZCWPW2 MCCC1 WWOX SORL1 ALG10 CLCN3 TOX3 MIPOL1 CCDC62 EPHA1 ABCA7 DGKQ MAP4K4 PIK3CA CAMK2D UBAP2 RNF141 HLA-DRB1 SEC23IP FASN SYBU SIPA1L2 BIN3 SLC24A4 CASS4 MLX SV2C FBRSL1 CR1 ACMSD AREL1 VPS13C PARP9 FGF20 DDX46 CLU TREM2 SLC2A13 FYN ADAM10 BST1 MED12L MTF2 PKP2 FAM47E SCAF11 APOE EP300 GBA1 SPATA19 SATB1 WDHD1 RPS12 VAMP4 PPP6R2 CD2AP MED13 ACE
